Paper: PMC12743055
Gene lists read by software from the paper's tables and supplementary files (Rummagene). Names were converted to human gene symbols, whatever the organism studied; row order is not kept.

Column: 41537_2025_705_MOESM1_ESM.pdf-0-nearestGe_ne
Genes (13): ALMS1, KANSL1, ZNF184, SNAP91, MAPT, OR5V1, FOXP1, LEMD2, ANKS1B, CNOT1, CACNB2, DPYD, PTPRF

Column: 41537_2025_705_MOESM1_ESM.pdf-1-Unnamed_10
Genes (7): PITPNM2, SBNO1, SPATS2L, VRK2, CNNM2, HIP1R, KMT5A

Column: 41537_2025_705_MOESM1_ESM.pdf-2-GENE; 41537_2025_705_MOESM1_ESM.pdf-2-ENSGID
Genes (24): ANKS1B, PPP2R2B, TCF4, DCC, SOX2, CLU, ZEB2, SATB2, NRXN1, EGR1, IER2, MEF2C, RIMS1, ADGRL3, ANK3, ERBB4, ADGRB3, NEGR1, CACNA1C, FOXP1, HNRNPH1, PCDH9, PCDH7, BCL11A

Column: 41537_2025_705_MOESM1_ESM.pdf-3-QKI; 41537_2025_705_MOESM1_ESM.pdf-3-ENSG00000112531
Genes (32): RBFOX1, PRICKLE2, CXXC5, PPP3CA, PDE4B, ZSWIM6, EXT1, ZNF804A, PLXNA2, LSAMP, NR4A2, SFXN5, ESAM, SLC8A1, TRPS1, NTRK3, ESRRG, GPM6A, RTN4, RTN1, PPP1R16B, ENOX1, NRGN, KLF6, MAGI2, EPHA7, DSCAML1, AKT3, MMP16, KALRN, TENM3, ASAP1

Column: 41537_2025_705_MOESM1_ESM.pdf-4-GENE; 41537_2025_705_MOESM1_ESM.pdf-4-ENSGID
Genes (30): ESAM, PTN, PCDHGA12, PCDHGC4, YWHAE, KLF6, NEGR1, GALNT17, PCDHGC3, SAMD3, GPM6A, FRMD5, ATP6V0B, NKAIN2, PRDX6, HCN1, FRY, KMT5A, TNFRSF4, SBNO1, HDAC9, PCDHGC5, JMJD1C, PEG10, REEP3, FAT3, SPATS2L, RGS6, SLC22A8, TUSC2

Column: 41537_2025_705_MOESM1_ESM.pdf-5-ARL6IP4; 41537_2025_705_MOESM1_ESM.pdf-5-ENSG00000182196
Genes (31): WSCD2, TRIM8, EYS, NFAT5, HCAR3, UGCG, MPHOSPH9, PBRM1, MSL2, NMNAT2, GNAI2, HCAR2, CACNA2D2, LRRC4B, FOXO3, PTPRF, TBL3, HEATR5B, DENR, ALAS1, PPP2R2A, HYAL2, C1QTNF12, EPS15L1, IFRD2, NT5C2, CCDC62, SYNGAP1, WASF2, RASSF1, PPARGC1A

Column: 41537_2025_705_MOESM1_ESM.pdf-21-GENE
Genes (19): ZSCAN2, SMDT1, GNL3, WDR73, PCCB, HLA-F, CNNM2, PSG1, CYP2D7, MICB, LY6G5B, HLA-DPA1, XRCC3, CILP2, PITPNM2, FCGRT, LRRC37A, KIF26A, PACSIN3

Column: 41537_2025_705_MOESM1_ESM.pdf-27-H2BC13
Genes (30): BTN3A2, SLC44A4, OR2B6, OR2W1, H4C12, NOTCH4, H2AC13, ZNF322, H2AC11, H2AC17, ZNF311, ZNF165, ZSCAN16, H2AC12, ATF6B, HSPA1B, FKBPL, BTN2A2, ZSCAN26, GPSM3, PRSS16, ZKSCAN4, H3C12, H2BC11, H4C11, H4C9, H2BC17, PPT2, H2BC12, OR14J1

Column: 41537_2025_705_MOESM1_ESM.pdf-29-LSMEM2
Genes (32): HSBP1L1, ZMYND10, CUEDC2, RILPL2, AS3MT, SNRNP35, DENR, EMC10, SLC68A1, VPS37B, C10orf95, RASSF1, SLC38A3, CACNA2D2, HIP1R, VRK2, WSCD2, FBXL15, JOSD2, GARIN5A, FANCL, SEMA3B, NPRL2, ASPDH, LRP4, CISH, GNAI2, ACTR1A, CCDC62, CNNM2, PSD, DOCK3

Column: 41537_2025_705_MOESM1_ESM.pdf-35-names
Genes (25): LIFR, FAM107A, EMX1, VCL, ADGRV1, PRDX2, CLTC, C12orf57, CANX, PTPRZ1, SOX4, FOS, SYNE1, CNN3, MDK, QKI, SLC1A3, POU3F2, NR2F1, CKB, PSAP, APC, RTN4, ROBO2, UBB

Column: 41537_2025_705_MOESM1_ESM.pdf-36-SPTAN1
Genes (32): SPAG9, HMGB1, SFRP2, GPM6A, EMX2, ANK2, AKAP12, NRXN1, MT3, ADD1, UBC, LHX2, CUX1, FGFR2, DYNC1H1, SCARB2, ROCK2, PTN, PAM, MAP4, ARFGEF1, PCDH9, SCN3A, PMP2, TCF4, SLC8A1, MAPK1, TPM3, TRIM9, LDHB, TXNRD1, SYT11

Column: 41537_2025_705_MOESM1_ESM.pdf-43-Unnamed_0
Genes (7): RUBCN, RAB5A, RERE, RCN2, PPP4R3B, RRP9, RPS27L

Column: 41537_2025_705_MOESM1_ESM.pdf-44-Unnamed_0
Genes (7): TRIM16, SIKE1, TFRC, SLC25A32, TAF15, SMC1A, SPPL2A

Column: 41537_2025_705_MOESM1_ESM.pdf-46-Gene
Genes (39): ABCA3, ABHD12B, ABHD17B, AASDH, AATF, ABCF1, ABCD3, ABHD10, AARS2, ABHD14A, AACS, AAGAB, AADAT, ABCB7, ABCB10, ABCC10, A2M, AARD, ABAT, ABCB6, AAMP, ABCF3, A1BG, AAMDC, ABCC9, ABHD12, AARSD1, AAR2, ABCD2, ABCE1, AAAS, ABCA5, ABCG1, ABHD17A, ABHD13, ABCC1, ABCF2, ABCC5, AARS1

Column: 41537_2025_705_MOESM1_ESM.pdf-48-ABHD5
Genes (50): ACTN1, ABLIM3, ACER3, ABRACL, ABLIM2, ACSS2, ACAT2, ABLIM1, ACOT4, ACOT1, ACKR3, ACSS1, ABL2, ACACA, ACADM, ABITRAM, ACBD7, ABR, ACTL6A, ABL1, ACBD6, ACAT1, ACADSB, ACIN1, ACTL6B, ACTA2, ABI1, ACOT9, ACTN4, ACSL1, ACP6, ACOT13, ACOT2, ABHD6, ACOX1, ACAA2, ACAP2, ACO2, ACBD5, ACAA1, ACTN2, ACAP3, ABI2, ACAD9, ACADVL, ACLY, ABRAXAS2, ACOX3, ACP1, ACBD3

Column: 41537_2025_705_MOESM1_ESM.pdf-50-geneID
Genes (6): ADRM1, FMR1, CTBP2, EIF3A, PFDN4, NUTF2
